Paper: PMC11245685
Gene lists read by software from the paper's tables and supplementary files (Rummagene). Names were converted to human gene symbols, whatever the organism studied; row order is not kept.

Column: JEV2-13-e12470-s006.xlsx-quantity-Unnamed_1; JEV2-13-e12470-s006.xlsx-iBAQ-Unnamed_1
Genes (1011): CD44 SPP2 CTTN CAVIN2 ARPC3 C8A ACAN CLTC ATP5F1B LDHB DSP KRT82 RAB35 PSMD11 GNAI2 SELP POF1B ABI1 STXBP2 HMGXB4 CPB2 NAGK NOTCH3 STXBP1 GALC TF MAMDC2 GDI2 FCN3 ALDH1A1 APOA1 NT5E TUBA8 SLC3A2 YBX1 FBLN5 CYB5R3 SLC1A5 TGM1 KIF13B ALDH1L1 PSMC3 RAB2A PARVB PRDX6 SERPINB4 IDE MDH1 RASA3 CNDP1 JCHAIN HYOU1 ACE SELENBP1 FASN VIM DNM1L ALDH16A1 LAMA2 ICAM1 PKP1 PLTP F5 APOE CFB ATP1B3 S100A8 CFHR2 CTBS PSMD1 GDI1 LGALS3BP EHD1 CTSD KRT17 ARG1 PSMD3 TSPAN9 HSPA8 LYN TPM4 HRG MYCT1 SERPINC1 PA2G4 GPS1 DPP3 TGM3 ITGA2B ITGA5 OLFM1 ITIH1 CPN1 HMBS HBG1 PSMD7 CDH1 PRDX2 PSMB5 ANGPTL6 LCAT DCXR DECR1 OPRPN PHKB PRPSAP1 CLIC1 S100A16 RAB1B SLC16A3 NID2 CD47 OLFM4 LGALS3 S100A14 TOLLIP SERPINA12 MAL2 NCKAP1 ALPL GNAZ SOD1 SLC7A5 YWHAG BASP1 SRGAP3 SIRPA PTPRC TNXB PSMA7 BPIFA1 UBE2L3 CFI APRT TCP1 DSC3 SLC2A1 PSMB3 RAB8A B2M YOD1 DCD DSG1 TSPAN2 PPIA FUCA2 CCT2 KRT1 UPB1 C1RL ASAH1 SHANK2 UBR4 FTH1 LOC102724971 CTSV FCGR3B ZZEF1 CST6 SOD3 COLEC10 LTBP1 MBL2 AOC3 MST1 IGL CHI3L1 THBS4 EEF2 KRT16 A1BG PDCD6 MMRN1 KRT36 PECAM1 FABP12 HBD GLOD4 LCK MYH9 TFRC CYP2D6 SERPINA1 KRAS DNAH12 RAB5A TCN1 LYZ GGH PTPN6 STX8 APOA2 HBG2 PODN DOK2 CFH CALML3 COLEC11 RP2 MPO RAB5B TGM2 LMNA PSMD6 TSPAN14 ACTB COL6A6 PSMB1 HRNR HAO1 MFGE8 PRPSAP2 HABP2 CAPZA2 GLUL F11R CORO1C KRT13 ARPC4 OLA1 KRT71 MYO1F HRAS VAMP8 EIF3H SLC4A1 CAND1 ADAMTS13 NQO2 FBLN1 RAP1B CASP14 ALDH9A1 CST1 DBH MSN TLN1 HEXA CD151 DIRAS2 LRRC32 PSMD5 CHMP6 C8G H4C1 RSU1 EXT2 CAP1 CA2 ACTN4 GNAS BST1 SPTA1 ATRN ARRDC1 SEC14L4 LRRC57 C4A SRC LIMS1 ITGA6 GYPC BAIAP2L1 ICAM2 CLU RNASE7 KRT2 KRT23 TIMP1 PGLS SERPINA4 ACTG1 MCAM GC EMILIN1 ALAD UBA1 MARCO CEACAM1 PGAM1 EFEMP1 SERPINB7 SERPIND1 CIB1 GSN HDHD2 ITIH2 AMPD2 GPI PSMA1 TNN PSMC4 ATIC RAB10 ITGB1 CETP ARPC5 PRDX4 SLC30A1 ECM1 FABP5 ANK1 SHBG TXNDC5 GNA13 SDCBP CS HPX CAD GSTP1 RAP2B PTPRS PFKL IL37 F10 USP14 CDH5 THBS1 COPS3 SNAP23 ADH1B TTR A2M GNB2 APOC4 NRGN CAPN5 ZYX KPRP CD55 ACTR1B GPLD1 SOD2 UFM1 SERPINB6 CCT5 SLC16A7 PLSCR1 C1QC RAC1 PRR4 EML2 SRGAP2 CPM DERA CLIC4 MAPRE2 GNB1 ATP1A1 GPRC5B HNRNPK RPS7 CUTA CEMIP2 FGL2 SPN BSG CCNY PIGR TGM5 F8 ACTN1 FCER1G RPN1 KLK10 CR1 CTSH SDR9C7 PSMB6 FLOT2 SH3BGRL3 DMBT1 PDIA6 SVEP1 LGALSL SEMA7A SORD YWHAB TUBA1A BPIFB1 RBP4 PRKDC APOL1 HSPG2 PF4 ACTR1A LY6G6F C1R RPS2 SERPINB12 UNC13D COPB1 MFAP4 APOM FN3K CAPNS1 PKM BLMH DIAPH1 UGP2 CAPN1 FCGBP PRH1 GDPD3 PSMD2 PSMA5 RENBP SYPL1 C7 FCAMR OIT3 HLA-C GPRC5C C9 AGT KRT80 PIP CORO1A ELANE SNED1 KIF2A EEF1G PSME2 RPIA KLKB1 JUP PON1 CD53 GP5 EIF5B SERPINA3 PSME1 GGCT RAD23A H1-4 SERPINF2 RDX ADIPOQ CD226 NEU2 PYGB CP SLC27A5 FCN2 CFD UBE2O HPRT1 SAA4 LDHA MYO1G AK1 PRKAR1A PNP DDI2 SPTB IDH2 APOC3 GLRX ANG LAMC1 HBZ FLG2 PRTN3 GGT1 RNASE1 HGFAC OSTF1 ATP6V1A VWF RAP1A RUNDC3A CAPZA1 WDR1 C1QB CCT8 GNB4 PGK1 TBCEL FGB GAPDHS GCLM C4BPB HSPD1 STIP1 KRT5 CFL1 YWHAZ DAAM1 CCS KRT6A CTNND1 CD81 RALA HBB AHSG LAMB2 PSMD9 GANAB AIDA TUBA1C NRAS C3 LAMP1 CAST GCLC AHSP CD63 IMPA2 NPEPPS FLG APOB LTF CES1 SAA1 DCTN2 SELENOP ARF6 CSF1R ROCK1 FGG SEC23A PSMB8 ALB IAH1 TPP2 COPA GP1BA MDH2 RHOA PPIB PTX3 LAMP2 CALML5 CLDN3 HAL PRPS1 CFHR5 KRT79 HP CLCA1 PLG PPT1 LGALS7 PCK2 CLRN3 SERPINB13 DNPEP RELN ABCB6 TSPAN33 CAMP RAB14 CYFIP1 PTPRB LPA THBS3 PABPC1 IGFALS MME CA3 USP5 KRT77 ITLN1 TTYH3 MGST2 CASK PDIA3 PTPRF PDE5A TXN PRF1 CDC42 PTPRA VCP BCAM DPCD MASP1 CFHR4 ARPC1B CA1 TBC1D24 F12 PAICS ALDH7A1 PRDX1 CAPG VNN1 PSMC6 RNASE4 KRT3 IDH1 IGLL1 DLD C1S ATP5F1A RAB21 GP1BB LTA4H ADA2 KRT33A PSMC5 LRBA CFHR3 C6 NAPRT PIP4K2A PROS1 RNH1 ILK ATP7A TUFM PRG4 H1-0 VAMP3 GOLGA7 ACTR2 APOD CCT3 DSC1 F11 DTD1 CLPX KNG1 SVIP FMNL1 PPP2R1A EXTL2 UBASH3B IGF2R CCT6A OXSR1 ANXA7 GLB1 ART4 CEMIP H1-5 PAPPA KRT14 COL18A1 CSRP1 DTYMK MAN2C1 GLIPR2 EZR SERPINA5 HNRNPM HBA1 HSPA5 BMP1 C4B APCS GNAQ BAIAP2 ANXA5 ANXA6 KPNB1 S100A9 LAMB1 DNAJC5 AP2B1 PSMF1 SLC44A2 SERPINB3 C2 STOM SRI COASY COL6A1 HSPA9 EXT1 CRP GNAI3 CPN2 TUBB1 ADSL GPX3 NAGLU CKMT1A HSP90AA1 GSTM2 CD8A PSMB2 SBSN COL6A3 SERPINA10 EHD4 TYMP RPLP1 BKGD GYPA MYADM TPM3 KRT10 INHBE SLC35F6 CSTA ACTC1 GSDMA HSP90AB1 EPB41 KRT75 KRT9 MLF2 KRT78 TUBB MTHFD1 MYL6 SGSH PGD SERPINF1 GLUD1 KRT27 CD5L SLC29A1 HECTD3 ORM2 PAPLN ZG16B MASP2 ENTPD8 AMBP NME1 NAP1L1 HSPB1 PSMC1 ANXA2 PC GYS1 FGA MPP1 GSS RAB1A APMAP S100A7 ALDOB CD82 CTNNB1 GET3 ITGA1 PKLR SRRM1 RAN RANBP1 CD9 ACTR3 RUVBL2 GBA1 KEL KRT6B PDXP CREG1 CLEC3B CCT7 SFN ACKR1 PLEK ADAM10 FGL1 RAB5C C4BPA APOC2 PTBP1 FLNB NUDT5 FBN1 RGS10 RNASET2 BLVRA TCOF1 PNPLA8 PLXNA4 PSMA2 CDSN PRSS1 BLVRB BTD MMP9 TUBA4A ANPEP CCT4 RAB27B NCAM1 SPON1 NPM1 CD36 BPIFB2 TALDO1 RAC2 ARPC2 DPP4 EPB42 PSMC2 ANXA1 QSOX1 FUCA1 ITGA2 DYNC1H1 ST8SIA4 VTN EIF6 FBXO7 STK10 ROCK2 CSK C1QTNF3 AFM SERPING1 PLA2G7 PSMD13 PM20D1 CD58 ACP3 C8B NAPA SMIM5 SUSD2 CD59 HPR PTGDS TAOK3 GOT1 SERPINA6 BIN2 FETUB RRAS2 LY96 GSTO1 HLA-B PRSS3 IGLL5 KCTD12 SLC44A1 SEPTIN2 MAN2A1 CAT CNP PVR ANGPT2 CNN2 NRP1 TGFB1 TPP1 STX11 YWHAH PROCR AHCY LUM HSD11B1 CLDN1 IGFBP6 TSKU FTL ADGRG6 SERPINB1 ITM2B A2ML1 EPB41L2 ALDOA NID1 ANGPTL3 CTSG CYBRD1 KRT84 PGM2 TKT LCP1 PLSCR4 ITIH4 HNRNPA1 FCGR3A ISOC1 PCCB APEH LPL MRC1 SNCA FN1 CD14 STX7 PLBD1 EIF3B SMIM1 KLK7 CILP XRCC5 RUVBL1 LRP1 CKB VCL XPNPEP2 GFUS ACHE PSMA4 COMP ITGAL DCTN1 RPS4X KRT4 MARCKSL1 PCYOX1 CFP VTA1 NCK2 CFHR1 PSMA6 MYO1C MPST SERINC1 ERBIN ENO1 AZGP1 PSMB10 FERMT3 VASP EPS8 CHL1 FLNA EHBP1L1 HLA-A PLXDC2 CDH2 ACLY APOA5 SLC43A3 RAB7A BPGM PEBP1 ITIH3 DSG2 HAX1 PFN1 RRBP1 NBEAL2 PITHD1 HSPA4 PZP CPA4 P4HB BCHE DPYSL2 CAB39 ORM1 COL6A2 PGLYRP2 NHERF1 PEPD SEPTIN7 APOH LBP GP9 CALD1 EIF4A1 ANO6 EFNB1 ENPEP DOK3 HNRNPA2B1 AGO2 LCN2 PTTG1IP G6PD IL36G SEPTIN11 TUBB4B LRG1 TNC F13A1 C1QA PSMA3 GAPDH ACSL4 LCN1 TPI1 GOLT1B F2 TAGLN2 FCRL5 TGFBI PTPRJ CDHR2 DDT GSR ARHGAP45 LOC102723407 C5 PRKACB PSMB4 NF2 LAMC3 STEAP3 ABCC2 FAM151A F13B YWHAE APOA4 MPIG6B ITGB3 VASN ALOX12B FCN1 FLOT1 MAT2A SAA2 FAH SERPINA7 DBNL NSF NCCRP1 UBAC1 MGLL PDCD6IP

Column: JEV2-13-e12470-s001.xlsx-Sheet1-PG_Genes
Genes (619): PLBD1 CFL1 DSG2 MYH8 GNAZ ACTB KRT7 KRT6B GNB2 SDR9C7 ARHGAP1 KLKB1 RPL4 RPL9 ENO1 SPRR1A LCN2 GPX3 PDCD6 A2ML1 ANXA5 KRT31 KRT6A CTSD VASP ORM1 POF1B PHB2 CFP APOC4 MYBPC2 TUBA8 ITGB1 SLC16A3 PON1 ANXA11 KIF2A RAC2 ITGB3 MYH9 FASN F13A1 KNG1 HSPA9 RAB1B YWHAH CORO1A S100A11 KDM2B LOC102723407 PFN1 SPRR1B F12 SBSN OLFM4 EFNB1 SLC1A5 MYBPC1 TNNC1 P4HB C4BPB MYH1 LCN1 PSMA6 ANGPTL6 RSU1 ADIPOQ RAB27B SDCBP COL6A2 MYH4 CALML5 CAP1 IGLL1 GLTP VDAC2 LPA NCKAP1 PLG MYL3 CST6 SMIM24 SERPINB7 F9 RAB7A PLXDC2 RPSA GLIPR2 A1BG TPM3 MDH2 CRP TUBB4B FETUB SELENOP KLK7 APOB APOE CFH MPIG6B GOT1 GP1BA ZG16B CLIC1 EPPK1 CAPN1 EZR C1QTNF3 ALB FABP5 S100A14 TMEM33 RNH1 ITGA2B PRDX6 LAMC1 C8G TSPAN33 RPS11 APOC2 SORD TPP2 CSTA APCS SLURP2 BAIAP2L1 TGM2 AK1 KRT10 ATP6V1A CLU SPRR2F SLC2A1 LGALS7 TSPAN14 ATP2A1 EXT1 EIF4A1 PGLYRP2 PCSK9 TALDO1 RPS16 KRT71 GPI C8A DERA SERPINE2 APOA1 SERPINA4 TGFB1 ENO3 CTSV RAP1B AGT SPTBN2 GSN TPM1 CETP SLC4A1 HBA1 EVPL IGFALS TMEM167A FCN2 ADGRG6 SVEP1 PSAPL1 PPIA KRT77 UQCRC2 PRG4 HP MYL4 ARHGDIA TUBB1 SPRR2A F11R FERMT3 HLA-A DSP EPS8 C1QB TUFM SERPINA5 PSMD2 ALAD PTPRB CORO1C ANXA3 TUBB DCD NT5E RAN ARPC3 SERPINA1 FKBP1A CAPZA2 ORM2 MTTP CEACAM1 PTPRA ARPC4 ANXA7 RUNDC3A SERPING1 APOA4 MAL2 ACADVL CASP14 APOM CORO1B F11 MMRN1 RPS6 FCN3 AFM ITIH1 ANXA6 ABCB11 DSG1 SELENBP1 AMPD2 H4C1 CTSA FGG HSPA5 A2M MASP1 ACTR1A APOD ANK1 CDHR2 CD47 RPS18 TPI1 PF4 SDR16C5 C6 XPNPEP2 VDAC3 AHCY PSMB6 SRI EEF1G APOH PSMB5 GGT1 PTPRC LGALS3 ADAM10 GSDMA TGM1 CPN2 ATP5F1A FLG2 MMP9 KRT9 ANXA2 PTPN1 RAC1 SAA4 ARPC1A ARPC2 PPIB GAPDH FLNB ECM1 IGSF8 EPB42 C9 PCBP1 TF EIF3A TGFBI MT-CO2 PHGDH PLEC ACTN1 ACTA1 SLC25A3 CLTC TKT HSD17B4 CAPG CCT3 IGLL5 MYL2 PRSS3 SERPINA12 HGFAC CKMT1A CCT6A RNASE7 PDIA3 PPBP STX7 JUP PRDX1 C1S CFHR5 VWF FN1 SERPINA10 GDI2 LGALS1 PECAM1 ALDOA MBL2 MYH2 RPS7 PRDX2 KRT23 TGM5 CLRN3 COL6A3 SERPINB8 HRG CAVIN2 RPS14 F13B GNAI2 CDSN CALML3 PIGR ENPEP PLA2G7 RPS3 MYCT1 APOF LRP1 EHD1 AZGP1 PCYOX1 ARG1 CD53 NCCRP1 VTA1 HPR APOC3 UBA1 SYPL1 FTL RPL3 SERPINA3 COL6A1 STX11 ITIH3 RELN MYH6 APOA2 MYL1 KRT79 SERPINB1 MYL11 SPP2 TSPAN9 HSPB1 BSG CDC42 C1QA KRT17 C1QC SPTA1 LBP BPIFA1 PKM DMKN NID1 RAB5C MSN GPRC5C YWHAZ RPL12 FBLN1 HEXB ATP5F1B ARPC1B GGCT S100A2 SPTB PIP CAMP F5 CPNE3 LAMP2 RACK1 HPX DPP4 ITGA6 RPL14 CD36 DSC1 SRL BKGD TAGLN2 BAIAP2 SLC46A1 CA1 CTTN UGP2 CAT SSC5D C4A CD14 F8 TPM4 PTTG1IP PCSK6 PYGM TMBIM1 DSC3 TTN S100A7 S100A16 HBB RPL22 VNN1 NUDT5 CYFIP1 SSR4 TPM2 SLC44A1 RALA SLC44A2 LYZ YWHAE S100A10 LAMP1 C7 SERPINC1 KRT83 GP9 FLOT1 C5 SLC2A3 PGM1 OIT3 COLEC11 SP100 TNC SERPINF1 PKP1 DNM1L EEF1B2 COMP KPRP SLC6A4 C1R CPN1 IDE SRC LOC102724971 KRT16 CD44 VAT1 THBS4 CFHR1 TNNT3 CTNND1 THBS1 FHL1 ACTN3 HBD CTSB GNAQ SERPINF2 ANXA1 JCHAIN GSTO1 CP S100A9 LTF PZP RPL23 STXBP3 MYADM TXN GNB1 C4BPA ATRN C3 CFB PLEK BCHE ADAMTS13 VCL KRT80 LORICRIN BMP1 TGM3 KRT2 C4B SPTAN1 LGALS3BP PODXL CS LDHA COLEC10 PHB1 GSTP1 CFI LIMS1 HSPG2 PLS3 KRT1 HRNR MASP2 AHSG ALOX12B ENTPD8 CAPZB SERPIND1 AMBP RAB10 PTPRJ TLN1 PNP MYOM1 FGL1 AHNAK VCP MFGE8 CD5L TNNC2 NEB PSMA4 C8B SPRR2E SERPINB5 SERPINB6 ILK CD82 LDHB CKM FRMPD1 TUBA1B BIN2 S100A8 YWHAG SERPINB12 ITIH4 RALB MDH1 LYN TMEM109 QSOX1 SERPINA7 FLG FGB SERPINB3 BLMH DLST SPRR2B FCN1 HAO1 KRT14 HSP90AA1 CPB2 APOL1 TUBB2A LY96 KRT5 F2 IMPA2 WDR1 FLNA ACTN4 TOLLIP CD9 MYH14 FGA HSP90B1 ALDH2 EEF2 IVL MPP1 ITGA2 LMNA FAM151A RASA3 STXBP2 OLA1 VDAC1 CLEC1B TYMP KRT78 GP1BB TTYH3 VTN ZYX KRT72 PRKAR1A TFRC PARVB HSPA8 GPLD1 STOM PKP3 ITIH2 PROS1 PPL TTR RPL7 FCGBP CFHR4 PSMA5 USP5 TUBA4A ARRDC1 DIAPH1 SCGB1D2 ANPEP HLA-C ACTN2 HSP90AB1 NIPBL GC GP5 MME
